Paper: PMC12365068
Gene lists read by software from the paper's tables and supplementary files (Rummagene). Names were converted to human gene symbols, whatever the organism studied; row order is not kept.

Column: 42003_2025_8702_MOESM3_ESM.xlsx-Tile_probes_2-Tile; 42003_2025_8702_MOESM3_ESM.xlsx-Tile_probes_2-Left_common_priming_region
Genes (6): ARL5B, EIF2S2, GHITM, MARVELD1, NEFH, SCAF8

Column: 42003_2025_8702_MOESM3_ESM.xlsx-PBMC_probes_4-Cell_cycle
Genes (194): ACOD1, AIF1, ANKRD22, APOL4, ASNS, B2M, BATF, BATF3, BCL2L14, BYSL, CALHM6, CAVIN2, CCL1, CCL15, CCL19, CCL20, CCL23, CCL3, CCL3L3, CCL4, CCL4L2, CCL5, CCL8, CD14, CD200, CD3D, CD40, CD69, CD74, CD79A, CD79B, CD80, CD8A, CD8B, CH25H, CHEK1, COTL1, CST3, CST7, CTSW, CXCL1, CXCL10, CXCL11, CXCL9, DNAAF1, DTX3L, EAF2, EBI3, EDN1, EGR3, ENPP2, EPSTI1, FAS, FBXO6, FCER1A, FCER1G, FCER2, FCGR3A, FCN1, FRMD4B, FTH1, G0S2, GADD45B, GBP1, GBP2, GBP4, GEM, GINS2, GNG11, GNLY, GP1BA, GZMA, GZMB, HAPLN3, HCAR2, HCAR3, HIC1, HLA-DPA1, HLA-DPB1, HLA-DQA1, HLA-DRA, HLA-DRB1, HRH2, HSD11B1, IDO1, IDO2, IFI35, IFI44L, IFI6, IFIT3, IFITM1, IFITM2, IFNG, IL12B, IL13, IL1A, IL1B, IL2, IL21, IL2RA, IL3, IL31RA, IL6, IL7R, INHBA, IRF1, IRF4, ISG15, ITGB8, KCNA3, KLRB1, LAG3, LAMP5, LDHB, LGALS3, LST1, LTA, LY6E, LYZ, MS4A1, MS4A7, MTHFD1L, MX1, NCS1, NDFIP2, NDP, NFKBID, NKG7, NME1, NOLC1, NOP16, NPW, NR4A1, NR4A2, NR4A3, NRGN, ODC1, OSM, P2RY14, PARP11, PARP9, PF4, PLAAT4, PPBP, PRF1, PSAT1, PTX3, PUS7, PYCR1, RGS16, RPL11, RPL13, RPL13A, RPL18A, RPL32, RPL5, RPLP2, RPS12, RPS18, RPS19, RPS2, RPS25, RPS27, RPS3, RPS6, RRP9, S100A8, S100A9, SAMD9L, SLC7A5, SLFN5, SOCS1, STAT1, STEAP4, SYNE2, SYNPO2, TBX21, TMEM88, TNF, TNFAIP6, TNFRSF18, TNFRSF4, TNFRSF9, TNFSF10, TNFSF14, TNFSF9, TNIP3, TRAFD1, TYROBP, UBE2L6, XAF1, XCL1, XCL2, ZBTB32

Column: 42003_2025_8702_MOESM3_ESM.xlsx-PBMC_probes_4-Left_common_priming_region
Genes (195): ACOD1, AIF1, ANKRD22, APOL4, ASNS, B2M, BATF, BATF3, BCL2L14, BYSL, CALHM6, CAVIN2, CCL1, CCL15, CCL19, CCL20, CCL23, CCL3, CCL3L1, CCL3L3, CCL4, CCL4L2, CCL5, CCL8, CD14, CD200, CD3D, CD40, CD69, CD74, CD79A, CD79B, CD80, CD8A, CD8B, CH25H, CHEK1, COTL1, CST3, CST7, CTSW, CXCL1, CXCL10, CXCL11, CXCL9, DNAAF1, DTX3L, EAF2, EBI3, EDN1, EGR3, ENPP2, EPSTI1, FAS, FBXO6, FCER1A, FCER1G, FCER2, FCGR3A, FCN1, FRMD4B, FTH1, G0S2, GADD45B, GBP1, GBP2, GBP4, GEM, GINS2, GNG11, GNLY, GP1BA, GZMA, GZMB, HAPLN3, HCAR2, HCAR3, HIC1, HLA-DPA1, HLA-DPB1, HLA-DQA1, HLA-DRA, HLA-DRB1, HRH2, HSD11B1, IDO1, IDO2, IFI35, IFI44L, IFI6, IFIT3, IFITM1, IFITM2, IFNG, IL12B, IL13, IL1A, IL1B, IL2, IL21, IL2RA, IL3, IL31RA, IL6, IL7R, INHBA, IRF1, IRF4, ISG15, ITGB8, KCNA3, KLRB1, LAG3, LAMP5, LDHB, LGALS3, LST1, LTA, LY6E, LYZ, MS4A1, MS4A7, MTHFD1L, MX1, NCS1, NDFIP2, NDP, NFKBID, NKG7, NME1, NOLC1, NOP16, NPW, NR4A1, NR4A2, NR4A3, NRGN, ODC1, OSM, P2RY14, PARP11, PARP9, PF4, PLAAT4, PPBP, PRF1, PSAT1, PTX3, PUS7, PYCR1, RGS16, RPL11, RPL13, RPL13A, RPL18A, RPL32, RPL5, RPLP2, RPS12, RPS18, RPS19, RPS2, RPS25, RPS27, RPS3, RPS6, RRP9, S100A8, S100A9, SAMD9L, SLC7A5, SLFN5, SOCS1, STAT1, STEAP4, SYNE2, SYNPO2, TBX21, TMEM88, TNF, TNFAIP6, TNFRSF18, TNFRSF4, TNFRSF9, TNFSF10, TNFSF14, TNFSF9, TNIP3, TRAFD1, TYROBP, UBE2L6, XAF1, XCL1, XCL2, ZBTB32
